Source: Rummagene, which extracts columns of genes from supplementary tables. Genes are given as human symbols even where the study used another organism, and not in the table's order.

Genes (49): IFIH1 CYSTM1 PLSCR1 TAP1 PSMB8 LGR5 PARP10 IFITM1 ADAR DDX60L MX1 SP100 VRK2 HERC5 EPSTI1 USP18 IFIT2 OAS1 PARP14 ZCCHC2 PDE7A IFIT1 AGRN GTPBP2 OAS2 B2M RSAD2 NLRC5 OASL IRF9 PARP12 RABGAP1L CMPK2 IFIT3 TRIM14 RNF213 PCK2 IFI44L ATP10A LY6E BST2 STAT1 IRF7 HELZ2 DDX60 LGALS9 PARP11 PEAK1 TRIM22
Column: 41598_2021_1324_MOESM7_ESM.xlsx-Sheet1-Unnamed_13; 41598_2021_1324_MOESM7_ESM.xlsx-Sheet1-Unnamed_30; 41598_2021_1324_MOESM6_ESM.xlsx-Sheet1-Unnamed_14
Caption: associated with SS only in a minority of sites, with modest effects (Supplementary Table **3**)  Supplementary Table 3

Genes (22): C2 PLSCR1 GRIN3A PSME2 CNP GMNN IL1RN EPSTI1 LHFPL2 MICB GCNT1 MX2 NOD1 RIGI NUB1 RMI2 MX1 SPTLC2 CCL2 LAMP3 IFITM1 ANKFY1
Column: 41598_2021_1324_MOESM22_ESM.xlsx-Sheet1-Suppl_Table_18_Disease-interacting_eQTLs; 41598_2021_1324_MOESM22_ESM.xlsx-Sheet1-Unnamed_1
Caption: ATP10A (Table 3 and Supplementary Table 17). The most significant gene-environment interaction (ßINTER = -0.0**18**)  Supplementary Table 18

Genes (24): TRIM27 PSMB9 IRF5 BTN2A2 TMEM140 C2 UNC119B NEXN GBP3 SLFN5 APOL2 TNFAIP6 THRA UBQLNL IGF2BP3 RBM43 MASTL TAP2 TRIM26 ZNF496 MICB LAP3 RPL4 GBP5
Column: 41598_2021_1324_MOESM19_ESM.xlsx-Sheet1-Unnamed_1; 41598_2021_1324_MOESM20_ESM.xlsx-Sheet1-Unnamed_3
Caption: undifferentiated connective tissue disease (UCTD) and primary antiphospholipid syndrome (PAPs) (Table 2, Supplementary Table **15**)  Supplementary Table 15

Genes (26): TAP2 UNC119B TNFAIP6 ZNF496 TMEM140 PDE7A LAP3 PARP12 MASTL RBM43 APOL2 TRIM27 GBP5 C2 SLFN5 GBP3 THRA MICB UBQLNL IRF5 RPL4 NEXN TRIM26 PSMB9 IGF2BP3 BTN2A2
Column: 41598_2021_1324_MOESM19_ESM.xlsx-Sheet1-Unnamed_2
Caption: undifferentiated connective tissue disease (UCTD) and primary antiphospholipid syndrome (PAPs) (Table 2, Supplementary Table **15**)  Supplementary Table 15

Genes (31): PSMB8 GBP5 PARP12 TMEM140 IGF2BP3 PSMB9 PDE7A VRK2 RBM43 TAP2 C2 LAP3 BTN2A2 IRF5 EPSTI1 ZNF496 GBP3 SLFN5 MASTL UBQLNL THRA IFIT3 HELZ2 TRIM27 UNC119B NEXN TNFAIP6 RPL4 APOL2 MICB TRIM26
Column: 41598_2021_1324_MOESM20_ESM.xlsx-Sheet1-Unnamed_4
Caption: other SADS and have been described as eQTL for the same genes (Supplementary Table **16**)  Supplementary Table 16

Genes (388): FBXO6 SH3BP4 RPS27A MTHFD2 RPS4X EEF1A1 SAT1 GNB4 TTC21A FMR1 MT2A CUL1 CHMP5 ITGA1 RPL7 EIF3L PRKAG2 TPX2 HELZ2 TREX1 TNFSF13B CNP SAMD9L HERC5 HAVCR2 TRIM14 FAM168B ZNFX1 MX1 TCN2 ASPM PEX5 CASP10 DNAJB1 NXPH4 PDCD1LG2 EIF4B TRIM38 RMI2 EPHB2 GRAMD1B CIMAP1B CYTH3 IGF2BP3 GBP5 CARD6 IFIT3 NBN BUB1 TASL LMO2 CBX7 COQ8A OAS1 IFI35 IFITM3 ZFYVE26 MIA3 DNASE1L3 MAP2K6 FBL UNC93B1 NT5C3A PABIR3 RPL4 OAS2 BLZF1 ABCA1 OTOF ISG15 CCNA2 CMPK2 CACNA2D3 CASP1 TMEM123 USP25 CDCA2 C2 SMCHD1 FOXM1 MKI67 ZCCHC2 MCM4 RPL10 LAP3 DDX60 RUBCN CCL8 BATF2 GIMAP2 KLHL36 DTL SERPING1 CDK17 NTSR1 KPTN PSME2 E2F2 EEF1B2 SCARB2 SPATS2L KLHDC7B CERK PML IL1RN TBL1X AFF1 RPL10A CCNY RSPH9 CXCL11 SLFN5 MELK RPL15 PTP4A1 EIF2D SAMD4A IFI44L RPL3 CLSPN PI4K2B C2CD3 IFI16 IRF5 SHFL GBP3 SIGLEC1 EXO1 OASL SP100 CD1C IFIT1 REC8 TRIM21 MCM10 HES4 RPL6 ATXN7 CSF1 PARP9 SPTLC2 ARK2N CCNK RNF213 RFLNB PPM1K ERGIC3 BTN3A1 DCAF11 KIAA1958 RPL5 CD274 DHRS9 PARP10 MR1 STAT1 TRAFD1 CTSL DHX58 NCOA7 RPS8 GCH1 GBP4 KIAA0319L SLC12A8 SPG11 TRIM27 CRTAP TMEM62 MOV10 RTP4 BTN3A3 LY6E CXCL10 AGRN SRGAP2B EIF2AK2 DLGAP5 IRF7 ZNF684 NEXN RHBDF2 ADAMTS5 SNX20 RRM2 ATP10A IFIT2 RBBP8 APOL2 TMEM140 RUFY4 GCNT1 TNFAIP6 COL4A3 NDC80 APOL1 ORC1 MS4A4A NLRC5 DTX3L ELF1 RPS23 CSRNP1 NAPA NUB1 LHFPL2 LYSMD2 PNPT1 MAFB TRIM69 CYSLTR1 NUSAP1 GIMAP4 BTN2A2 DDX60L VRK2 GTPBP2 APOL6 TYMS NDRG2 GBP6 TMEM178B CEACAM1 CD2AP FITM2 SP140 LGALS9 ZC3HAV1 TMEM268 PIK3AP1 BCL2L14 IFI44 EEF1G SHISA5 NUDT3 GPR157 LCP2 ZNF496 TAP1 TNFSF10 SOCS1 PCBP2 CCR1 MOB3C ZBP1 TRIM5 NCAPG SRBD1 SQOR MX2 RIPK1 EXOC3L1 TRIM26 FBXO39 CLEC10A USP18 NTNG2 LAG3 LAMP3 IFIT5 WDFY1 CMTR1 STAT2 PATL1 IFI6 BRCA1 PARP12 APOBEC3F PDGFRB ETV7 GMNN UBQLNL ZNF329 CFB GPD2 STX17 RSAD2 FRMD3 KNL1 TP53INP2 CHAF1B PARP14 TRIM22 ANKRD22 AZI2 XAF1 CYP2J2 DRAP1 PCK2 WARS1 MAD2L1BP TYMP LGALS3BP APOBEC3A TIMM10 RPL7A RAB8A ISG20 LIF APOBEC3G TDRD7 FANCI GBP2 BRCA2 CCRL2 ICAM3 UBE2L6 CAPN2 CCDC194 TRANK1 DUSP5 NMI RNF31 HSH2D ADGRE3 C3AR1 PARP11 TENT5A ADAR RBM43 SESTD1 C1GALT1 MICB PLSCR1 KPNB1 CAV1 TLR7 FMNL2 CASP7 TRIM25 IDO1 TOP1 DYNLT1 JAK2 MYD88 IRF9 MASTL SERPINF2 GRIN3A SAMD9 STIL TRIM6 FANCA PTPN3 SLFN12 AP5B1 ANKFY1 IFITM1 KIF14 TOP2A NOD1 TOR1A BST2 TICRR ACOT9 XRN1 FAM8A1 GALM UNC119B HERC6 GBP1 CCL2 CD38 IMPA2 SP110 OAS3 DOCK4 PGAP1 MARCHF9 TAP2 THRA DDB2 HESX1 PSMB9 SPATA13 GTPBP1 IFIH1 IPO4 TOR1B RIGI TMX2 AIM2 FIRRM BLTP1 PHF11 EPSTI1 GADD45B ATF3
Column: 41598_2021_1324_MOESM11_ESM.xlsx-Sheet1-Suppl_Table_7_Differential_methylated_positions_DEG_associated_with_SS_in_the_preset_study
Caption: expressed genes (DEGs) associated with SS when comparing RNA-seq gene expression data available for 1**7**  Supplementary Table 7

Genes (390): APOL6 GPR157 TIMM10 TMEM268 MCM10 NLRC5 RUFY4 SCARB2 SLFN12 PRKAG2 ZNFX1 SAT1 RBBP8 NCAPG RPL3 GBP3 HESX1 AGRN FIRRM NTNG2 CBX7 SPG11 FAM8A1 BRCA2 MICB ARK2N RRM2 ABCA1 C2 CEACAM1 SIGLEC1 STAT2 FMNL2 RPL5 TRANK1 BTN2A2 GTPBP1 IDO1 PLSCR1 MTHFD2 HAVCR2 COL4A3 RPL7 MX1 RPS27A TRIM6 SPATA13 KIAA0319L TNFSF10 GBP1 AZI2 ELF1 NUB1 CFB RSPH9 TNFAIP6 FBL NMI MAD2L1BP AP5B1 GTPBP2 BCL2L14 ETV7 IGF2BP3 GIMAP4 GCNT1 PARP12 NBN SESTD1 CHAF1B SCO2 CD1C CXCL10 CSF1 ACOT9 MS4A4A PIK3AP1 IFITM1 EPSTI1 OAS2 UNC119B CUL1 DTL PARP11 ZC3HAV1 LGALS9 GBP4 UBE2L6 FOXM1 SHISA5 IRF5 GRAMD1B PCBP2 RNF31 RTP4 EEF1G NXPH4 CTSL IL1RN MELK IRF7 KIAA1958 LHFPL2 SNX20 ATP10A TMEM62 NEXN TICRR EXOC3L1 PABIR3 MCM4 IFIT5 DNAJB1 JAK2 TPX2 SPATS2L DOCK4 TRIM22 CAPN2 OASL GBP5 CMTR1 GIMAP2 ISG15 TYMS CDCA2 EXO1 IFI44L EIF2AK2 EIF3L DTX3L IFI44 RPL10A GNB4 CSRNP1 GBP6 RPS8 LAP3 MASTL TMEM123 MARCHF9 IFIT3 BST2 WDFY1 KLHDC7B TOP2A DLGAP5 THRA IFIT2 DCAF11 RPS4X SLC12A8 STX17 SAMD9L ASPM PARP10 SH3BP4 BLTP1 MIA3 CCL2 RFLNB ATXN7 CD274 PNPT1 TLR7 DNASE1L3 ICAM3 IFI16 LAG3 CCR1 STIL COQ8A HSH2D CXCL11 CYSLTR1 IPO4 LCP2 CAV1 ZNF496 C1GALT1 TMEM140 NAPA ADAR IFI35 NOD1 KLHL36 CD2AP CRTAP PDK3 APOL2 IFIT1 PATL1 EIF2D FRMD3 APOL1 NTSR1 TENT5A FITM2 E2F2 SHFL GCH1 PHF11 PSME2 ZFYVE26 KNL1 RPL4 DDX60L RSAD2 ITGA1 MAP2K6 TOR1A APOBEC3F XRN1 REC8 CASP1 FMR1 MAFB SERPING1 RHBDF2 CARD6 SP100 TRIM25 SRGAP2B SOCS1 TDRD7 UBQLNL SLFN5 USP25 TREX1 STAT1 BTN3A1 IFIH1 EEF1A1 CLEC10A CD38 GRIN3A CCNY RPS23 PCK2 GMNN TOP1 KPNB1 PML SMCHD1 LAMP3 GBP2 FANCA SAMD4A APOBEC3A CYTH3 MYD88 RBM43 CERK FAM168B RPL7A CACNA2D3 EPHB2 CASP7 ERGIC3 DDB2 C3AR1 LIF MX2 PARP14 KPTN PTP4A1 MOB3C TAP1 PPM1K KIF14 RMI2 BTN3A3 VRK2 HELZ2 LYSMD2 CMPK2 LMO2 SAMD9 TNFSF13B NT5C3A DHX58 DYNLT1 GPD2 PARP9 CASP10 DDX60 SP110 RPL15 C2CD3 PGAP1 OTOF CDK17 FBXO6 NUDT3 OAS3 CCL8 OAS1 RAB8A SERPINF2 ADAMTS5 PEX5 CNP HERC6 TCN2 EEF1B2 IMPA2 DUSP5 ZNF684 NDC80 EIF4B RIGI USP18 ATF3 RIPK1 HES4 SRBD1 SQOR BLZF1 CCRL2 TBL1X MKI67 RUBCN NUSAP1 TRIM69 AFF1 TAP2 LGALS3BP PDGFRB ADGRE3 BRCA1 CYP2J2 TTC21A GADD45B TRIM27 APOBEC3G NCOA7 TRAFD1 IFITM3 WARS1 TRIM5 TRIM14 TRIM26 CCNK PI4K2B SPTLC2 ANKRD22 MR1 ZNF329 ZBP1 CIMAP1B SRGAP2 DRAP1 AIM2 IFI6 PTPN3 BATF2 FANCI CHMP5 RPL10 TMX2 TRIM21 TP53INP2 TMEM178B NDRG2 HERC5 RNF213 ZCCHC2 RPL6 SP140 LY6E ORC1 TRIM38 CCNA2 ANKFY1 IRF9 GALM TYMP DHRS9 PSMB9 BUB1 FBXO39 PDCD1LG2 XAF1 CLSPN TOR1B UNC93B1 ISG20 MT2A MOV10 TASL
Column: 41598_2021_1324_MOESM11_ESM.xlsx-Sheet1-Unnamed_1
Caption: expressed genes (DEGs) associated with SS when comparing RNA-seq gene expression data available for 1**7**  Supplementary Table 7

Genes (488): NAALAD2 PRKG2 SPDYC PSMB9 MPIG6B MTUS1 CHI3L2 ARHGAP45 PLEKHN1 LMTK1 CLMP LY6E CEBPD PARD3 FES IGFBP3 TRIM69 RPP25 ZBTB22 IL10 DUSP19 EEIG1 SYTL2 LOC102723475 TSPYL5 AGRN HDIP1 PHACTR2 MEF2C ZFP42 DSE CHD5 EIF2AK2 FRA10AC1 SYN3 HOXA10 HOXB3 BMP4 HOXA9 SSH3 PON3 CCRL2 SLC1A5 FOXK2 RALB BTBD17 MEGF6 GP6 ATP10A COL5A1 CEND1 MORN1 ATP1B1 CAPN2 HOXB2 BRI3 ZNF423 TNF SLC12A9 SHROOM3 OAS2 HOOK1 TMEM200C JAG2 VARS2 ARHGAP23 TRAPPC14 ERG SP100 ENPP2 SEMA6B HNRNPF HERC5 GDF10 CEP170B DGKI ZFPM2 KCNAB2 BMP7 ADAMTS5 TEAD4 NXPH2 SMC4 PSMB8 FGF1 LIME1 MOB3C RWDD3 CHSY1 GNA14 PGP B2M PCBP3 SLC22A23 TERT LGALS1 B3GALT4 PROZ MACROH2A1 NXPH1 CHMP4C PLXNB1 FHAD1 ITGA11 LINGO1 TCF15 OTUB1 ITPKB IGH SARDH C9orf50 DPP10 DDX60 ZIC2 IFNAR1 HLA-F NPAS3 AMOTL1 VMP1 LMF1 SEMA6D RABGAP1L HHEX PDGFC POLN OR2T11 TYMP GRIK5 STXBP5 ZFPM1 AZU1 MFSD2A CD6 TYW2 DAB2IP NPY KLK7 P4HB CACNA1C TAP1 PTPRN2 RAB32 PEMT MOG PELO TOX2 NAV1 ZNF503 CORO1A DIO3 VENTX RBPMS2 EPHB2 IRF7 MCF2L TBXA2R UNC80 GPR21 WNT5A NRL CD93 NR2F2 TULP1 ACOT11 RNF31 B4GALT6 SAMHD1 ISM1 LY6G5C XAF1 PYCARD FAM169A UNC5D CHST8 SFMBT1 HOXD1 MICAL3 FMN1 FAM50B ZNF562 HOXA4 LGALS3BP CTRL ADAMTS17 CYFIP1 TRIM14 SPATS2L LSP1 MPP2 PAX6 HERC6 RAB34 GAS7 SCARB1 ADORA2A CLU TRIM21 PARP11 LZTFL1 MSLN SALL1 PARP9 RABGAP1 NFE2 CRHBP HMCN2 LTBR SYNGR1 LAG3 NPY1R HEXD ELANE BCAR1 MYCBPAP DUSP22 VPS52 HOXA5 SPACA9 CD27 STAT5A MX1 TNK2 RNF39 CDK2AP1 PCK2 MGAT5B FASTKD4 IFI16 CDH2 OSBPL5 GPR68 H3C10 C11orf87 NAPA CDKL1 PTGS1 CCM2 GPR183 CX3CL1 CLIC1 PARP14 USP18 PEG10 NINL SPTAN1 CHST12 RASGRF2 POU2AF1 RBPJL MDGA1 CCDC66 SLC8A3 XKR6 PRPH RSAD2 COL13A1 GLIS1 ZC3HAV1 GAREM1 CD34 GPR26 MKX IL17REL CCDC185 PHRF1 FSTL4 SPI1 CELF4 METTL8 CTSZ KIT FBXO39 GDF7 GSDMD RBM15 COL18A1 PARP12 CYTH1 HOXB8 IL17RE MAGI2 DDC GATA3 HS6ST3 LTBP1 HSPB7 SNCA SCO2 ELAVL2 UBE2E1 COL23A1 ABCC5 PRTN3 PDZK1IP1 ASCL2 PNMA8A EPSTI1 LTBP2 HLA-A CAPN3 PRSS22 OXGR1 SHISA5 STRA6 HOXB6 DDX60L KCNJ2 NLGN2 ECRG4 FAM47E IRX1 SDK2 MPRIP IL3 P2RX1 COLEC12 CLMB NTRK2 NOSTRIN DOC2B C1orf210 GSN CMPK2 DTX3L CCNF LRRK1 HLX CD22 DRD5 KRT72 HLA-B TFCP2 GORASP2 NR4A2 CDK5R1 SPRED2 LIMS2 SLC5A10 PCOLCE2 LGALS12 IRF5 TRPM6 L3MBTL1 DSCAML1 IFITM1 PPTC7 TSPAN32 PSMD5 AIM2 HOXB5 DHX58 CCDC17 RELN MKRN1 TMEM190 ATP8B4 GFRA1 EXD1 STING1 C1QTNF1 PAX9 CNTNAP2 OXT PRDM8 B4GALNT4 CLDN15 ZNF608 S100A1 COL27A1 SPIRE1 MAD1L1 EDNRB PRDM16 INPP5D HCAR1 CD81 PRDM13 TRIM10 C6orf15 CLVS2 CAVIN3 ABAT LYST MACROH2A2 CTBP2 LRG1 FGD4 GLI2 OCSTAMP CSTF2T CDK20 A4GALT ARHGAP27 RGL4 CISH LCK NLRC4 ADAR UBAC2 DDR1 INPP5B CARMIL2 TRIP6 ZNF22 PTPRCAP DAGLA EMILIN2 ACSF3 IGF2BP1 HOXD8 FXYD2 FGF12 G6PC3 MVB12A VAT1 CACNG8 WDFY4 SLFN12L IFI44L CLDN18 VWF TCP1 EVC2 GNGT2 GATA2 ZNF385C CCNG1 COL11A2 HOXD12 GBX2 BST2 GRIK4 CLXN TNFSF13 GOT1L1 AKNA FUT4 TFR2 ARFGAP1 DGKG GALR1 TXK MYO18A ZSCAN18 COA6 CD247 OR2I1 MAFG BTG3 APOB HELZ2 H2BC26 BCL2L2 LST1 WDR97 TNS1 NKPD1 IRX4 ANGPTL8 MMP9 PIEZO2 ZNF470 BEGAIN ABI3 CROCC2 LDLR RPN1 AXIN2 PLCB2 DPP6 CCDC88C PTER AFAP1L2 MEIS1 CPSF4L ISG15 HLA-E SGK1 CIMAP1B ATL1 IQSEC1 MAF RRBP1 CCDC167 LRCOL1 SPN TMEM184A OPTN
Column: 41598_2021_1324_MOESM9_ESM.xlsx-Sheet1-Suppl_Table_5_Differentially_methylated_regions_DMR_associated_with_SS_using_mCSEA_package
Caption: region that could not be detected when analyzing CpG sites by themselves. At FDR **5**  Supplementary Table 5

Genes (31): DDX60L ATP10A DTX3L IFITM1 MX1 LY6E OAS2 PARP12 BST2 MVB12A EPSTI1 DDX60 TAP1 IFI44L CMPK2 RSAD2 HERC5 IRF7 PARP14 PCK2 SP100 PARP9 TRIM14 B2M AGRN USP18 HELZ2 RABGAP1L ADAR PSMB8 PARP11
Column: 41598_2021_1324_MOESM9_ESM.xlsx-Sheet1-Unnamed_16
Caption: region that could not be detected when analyzing CpG sites by themselves. At FDR **5**  Supplementary Table 5

Genes (15): STAT1 EPSTI1 MX1 GCNT1 TAP1 PSMB8 NUB1 PLSCR1 PEAK1 MX2 LY6E ATP10A GRIN3A IFITM1 CCL2
Column: 41598_2021_1324_MOESM23_ESM.xlsx-Sheet1-Unnamed_3
Caption: 17 and 18, or in other studies that have interrogated healthy populations (Supplementary Table **19**)  Supplementary Table 19

Genes (7): OCA2 PEAK1 STAT1 PSMB8 ATP10A LY6E TAP1
Column: 41598_2021_Article_1324.nxml--Gene
Caption: genetic risk in SS, as it has been shown to occur for other autoimmune diseases1**3**  Most significant meQTLs and eQTLs exhibiting disease-dependent genetic effectsPINTTAP1LY6EPSMB8STAT1Intergenic (LY6E)SGK269ATP10A

Genes (39): FGR EPSTI1 SERPINA1 S100A9 PPT1 LGALS3BP MDGA1 NLRC4 DTX3L IRAK3 LCK LDHD DDX60 HAL SIRPB2 FGFR2 IFI44L LY6E IFITM3 PFKFB3 PLA2G4C ADAR CD3D PARP9 MX1 ABCG2 RSAD2 CD3G PAK1 QPCT PILRA PLSCR1 PARP12 FNDC3B ADGRG3 HLA-DRB5 PM20D1 CD28 CMPK2
Column: 41598_2021_1324_MOESM13_ESM.xlsx-Sheet1-Suppl_Table_9_Correlation_between_differentially_methylated_regions_DMR_associated_with_SS_and_the_gene_expression; 41598_2021_1324_MOESM13_ESM.xlsx-Sheet1-Unnamed_4
Caption: and gene expression (Pearson’s coefficient > 0.60, P < 1.6 × 10–34) (Supplementary Table **9**)  Supplementary Table 9

Genes (38): PFKFB3 SERPINA1 FGR CD3G LY6E EPSTI1 IFITM3 CD28 LCK SIRPB2 DDX60 ABCG2 IFI44L RSAD2 HAL S100A9 PILRA QPCT ADGRG3 LGALS3BP PARP9 PLA2G4C PAX8 PAK1 LDHD IRAK3 HLA-DRB5 PARP12 FGFR2 PLSCR1 PPT1 NLRC4 PM20D1 MDGA1 ADAR FNDC3B CMPK2 MX1
Column: 41598_2021_1324_MOESM13_ESM.xlsx-Sheet1-Unnamed_3
Caption: and gene expression (Pearson’s coefficient > 0.60, P < 1.6 × 10–34) (Supplementary Table **9**)  Supplementary Table 9

Genes (21): C2 THRA GPD2 GBP3 BTN2A2 ZNF496 PSMB9 TNFAIP6 RBM43 MICB MASTL UNC119B TRIM21 TAP2 FIRRM NEXN TRIM26 TRIM27 DDX60L LMO2 SAMD9L
Column: 41598_2021_1324_MOESM18_ESM.xlsx-Sheet1-Unnamed_1; 41598_2021_1324_MOESM18_ESM.xlsx-Sheet1-Unnamed_2
Caption: consistent with a mediation role of DNA methylation or gene expression (Supplementary Tables 13, **14**)  Supplementary Table 14

Genes (160): IL1RN BTN2A2 IFITM3 NEXN SQOR STIL IFITM1 PTPN3 PIK3AP1 USP18 DDX60L IRF5 GIMAP4 LGALS3BP PRKAG2 TYMP RUBCN KPNB1 IFIT5 KLHL36 RUFY4 LMO2 NCAPG WDFY1 TAP2 RFLNB APOL6 TCN2 USP25 FANCA CCR1 STX17 ZNF329 TENT5A GCNT1 GIMAP2 KPTN ZCCHC2 RMI2 GALM MASTL RNF213 NUB1 CHMP5 GBP5 OTOF CAPN2 COQ8A C1GALT1 TNFAIP6 MICB APOBEC3G SLFN12 HELZ2 UNC119B CTSL KNL1 SAMD9L NMI TNFSF13B SPTLC2 UBQLNL CYTH3 ZBP1 CCL2 CERK RHBDF2 IDO1 TMEM178B CCDC194 CASP10 SCARB2 MAFB NAPA TOR1A TRIM21 ETV7 MX2 RPL7 PSMB9 MR1 DNASE1L3 CCNK STAT2 ZC3HAV1 NTSR1 MCM10 CDCA2 RPL4 RPS23 MKI67 MT2A RAB8A APOL2 LGALS9 BATF2 C3AR1 ATP10A FIRRM PDCD1LG2 CXCL11 HES4 DUSP5 NUSAP1 GRIN3A OAS1 TRIM5 FRMD3 LAP3 GRAMD1B SPATA13 TMEM140 APOL1 TRIM69 SESTD1 THRA IGF2BP3 MOB3C WARS1 DHX58 DHRS9 LAMP3 BCL2L14 GBP3 PCBP2 FITM2 RBM43 ITGA1 RPL10A RPL7A ZNF496 C2 RPS8 BLZF1 CASP7 GPD2 NUDT3 PEX5 PARP11 CD38 SLFN5 SNX20 MS4A4A TRIM26 TREX1 SOCS1 EPSTI1 MAD2L1BP APOBEC3F RIGI TRIM27 TOR1B EIF4B TIMM10 KIF14 SERPINF2 RTP4 ZFYVE26 LAG3 PHF11
Column: 41598_2021_1324_MOESM16_ESM.xlsx-Sheet1-Suppl_Table_12_eQTLs_detected_in_the_present_study_at_FDR_5
Caption: P < 0.05 and with consistent direction of effect, implicating 81 genes (Supplementary Table **12**)  Supplementary Table 12

Genes (160): KNL1 PEX5 GRAMD1B APOL6 SLFN5 GRIN3A BLZF1 NUB1 DUSP5 CASP10 IFITM1 MASTL PRKAG2 MAD2L1BP STAT2 C1GALT1 RFLNB NAPA RMI2 EPSTI1 SQOR RTP4 FITM2 C2 RNF213 TRIM21 RUFY4 GIMAP4 RPS23 ZFYVE26 TRIM5 RUBCN RAB8A MAFB OAS1 PCBP2 MICB IFITM3 TCN2 GIMAP2 PDCD1LG2 TNFAIP6 TENT5A NTSR1 SPATA13 MKI67 APOBEC3F BCL2L14 CCR1 ITGA1 NMI SOCS1 UBQLNL ZCCHC2 SESTD1 APOL2 RPL4 CDCA2 WDFY1 WARS1 FANCA BATF2 TRIM27 MCM10 TRIM69 TNFSF13B GALM RIGI TMEM140 CD38 SNX20 HES4 GPD2 ZNF496 SCARB2 MOB3C NUSAP1 GBP5 LGALS3BP TIMM10 CYTH3 PARP11 OTOF NEXN APOBEC3G SAMD9L RHBDF2 KPNB1 ZBP1 TYMP TRIM26 KPTN PTPN3 NCAPG MR1 TMEM178B TOR1A LAG3 USP18 USP25 PSMB9 THRA CXCL11 ATP10A NUDT3 RPS8 TAP2 SLFN12 DDX60L FRMD3 IGF2BP3 SCO2 CASP7 IDO1 TOR1B STIL TREX1 PHF11 DHX58 IFIT5 KIF14 ZC3HAV1 ZNF329 RPL7 FIRRM EIF4B DNASE1L3 RBM43 DHRS9 APOL1 MX2 KLHL36 GBP3 COQ8A IL1RN LMO2 C3AR1 ETV7 SPTLC2 CCL2 LAMP3 LAP3 CCNK SERPINF2 MS4A4A LGALS9 CTSL GCNT1 MT2A RPL10A CERK CHMP5 HELZ2 BTN2A2 UNC119B STX17 RPL7A IRF5 PIK3AP1 CAPN2
Column: 41598_2021_1324_MOESM16_ESM.xlsx-Sheet1-Unnamed_1
Caption: P < 0.05 and with consistent direction of effect, implicating 81 genes (Supplementary Table **12**)  Supplementary Table 12

Paper: PMC8640069
